Paper: PMC8940433 (part 2 of 3)
Gene lists read by software from the paper's tables and supplementary files (Rummagene). Names were converted to human gene symbols, whatever the organism studied; row order is not kept.

Column: Table5.XLSX-Table_S5-Table_S5_The_targets_of_liver_cirrhosis
Caption: Click here for additional data file
Genes (2343): ACP5 IL34 ANGPTL2 TGM1 C1R NELFCD MARVELD2 UBE2D3 TACSTD2 CALCR C2 CTH TNFAIP2 MUC1 FAS PRKAA2 TNP2 PHLDB1 TNF GSTP1 PPARG PRTN3 EFNB2 TNFSF10 PGAP3 GRB7 BLZF1 PRKCB MT-ND1 ADAM8 WDR75 LCN2 NET1 CMA1 ATP7B EXOSC4 KIR2DL4 NAT8 SLCO1B3 ATP8B4 PSMD10 BGLAP SERPINF2 RIGI LHX2 HTATIP2 HLA-DRB5 SMPD3 ESD CDK2 EPHA2 CYP7B1 GPAA1 VMA22 PIK3C2A GNPAT AKR1B10 SACK1D ACP1 HFE SLC1A2 ITIH4 TNFRSF4 PCBP2 AVP CANX TGIF1 COL1A1 MAPK3 CSTB CA7 EHMT2 PRRC2A PTPRC IL21 COL2A1 TLL1 TSPAN16 DLG5 MTR NOTCH4 SMYD3 RASSF5 CNTNAP2 PDGFRB RDH5 SIGLEC7 GLI3 TMEM39A CWH43 MGMT EPAS1 HRG HBA1 MANF PPBP PAX6 MSX2 MMP16 MYOD1 POGLUT1 HELLS CPEB1 PPARGC1A IRAK3 TINF2 CXCL9 MRPS7 GNPTAB HDLBP SCRG1 HAMP TLR5 STAT5B VWF IL11 PDCD5 TCF4 HHIP KDM4D PSMD9 PECAM1 SLC4A2 ABCG5 SLC6A3 CD40LG CPS1 LAG3 SUOX CYP3A4 MST1 GLIS3 C4A PEBP1 F10 TFEB GP1BA TRAF4 SLC9A1 ATG16L1 PNKD GPNMB ADIPOR2 CD4 ORM1 EFCAB14 MEF2A MAPKAP1 UTP4 UBC GAGE1 TERF1 SDC2 P4HB PDGFB PPP1R16B C4B LTBP1 PROK1 BPI TPMT CYP2C9 KIR2DL5A LOX IFIH1 ABCG2 RMND5B SQSTM1 CD28 MAP3K14 CTHRC1 TAB1 TNFRSF13B ADH1A EPRS1 HPX HSP90B1 TNFRSF11A MANBA SEMA5A PTPA SESN2 ITPA FTCD CAVIN2 VTCN1 TUG1 CEBPA GYS1 LTA BRF1 GDNF TBX3 ATP10A AREG CD80 BRD4 BCS1L SOX4 IFITM3 HIVEP1 TRRAP SOX9 MAG NEK3 IL37 ELN FURIN TCF7L2 SLC40A1 KIR3DL1 MT-CYB DAG1 THOP1 TRADD CRYAB ZMYM5 RSF1 ZNF382 PTPN11 ALPL ADH4 ABCG8 RLN2 RELN ABCB1 IL33R SSTR1 DNASE1 GLUD1 CASP1 PLG ACAN LEP FHL2 SRD5A2 PLAU SEPTIN9 HLA-DRA NR2F2 CPB2 TK1 CLDN4 TTPA SPEF2 PKM GMFB S1PR1 HLA-DQA1 PARK7 MYD88 TREM1 FDFT1 CD34 KIR3DL3 SLC25A13 KHDRBS1 IFIT1 KLKB1 GSR TYMP PLP1 UCHL1 IGF1R ORMDL3 INPP4A TEP1 SERPINH1 MT-ND5 UBE2L3 SP140L FUT4 DDIT3 SPIB CXCL16 MB SULT1E1 CCL11 SETD1B EXOSC3 SEPTIN6 CFP PIK3CG KIR3DS1 PIGR CCNE1 SLC48A1 SYNM DEPDC5 AXIN1 GDA VIPR1 MATN2 C1orf53 RLN3 KIR2DS3 LTF MYCN NFKBIA PNOC ADAR OLFM1 PSMB10 RAB18 MSH2 FBL ABHD6 RLBP1 NOSTRIN SATB1 HAVCR2 IL6R SUGP1 ITGB2 ACSL4 AARS1 APOA2 YBX3 TIPE2 CXCR3 SFRP2 SMURF2 MFAP4 GLUL WDR82 ARID1A MMP11 SH2D4A PRIMPOL CFTR CD47 UGT2B7 RETREG3 SPNS2 TPH1 SOCS2 KIR2DS2 MTARC1 CBX7 CD151 AHR APLNR LHX9 TNFRSF11B GADD45A UTS2 SCARB1 HLA-DQB3 FSTL1 FGB CYBA KNG1 SKIC2 ENTPD2 UGT1A9 CFAP91 SMAD7 PDCD1LG2 NGB RALA PCNA BCL9L DPP8 CCL22 CP SBDS TGFB2 IKZF1 RXFP1 ZNF697 CEBPB LEPR MAPK1 MDM2 F2RL1 TRMT5 BSCL2 MT1H EGFR ATOX1 GSTT1 DDX53 GC NOS2 DTNA FA2H DROSHA SLC39A14 PKD1L1 MBP ARID1B IL22 ERCC6 FTH1 USP4 SRC CKS2 ANGPT2 FOXP2 XBP1 ARRB2 ITGA2B DDX39B RAB27A FOXP3 MDK APC CST3 HSPA12A PDE3B CDKN1A F13A1 DNAL1 PEMT HLA-DMB ATP9B TBP FGFR4 NPC2 CD81 VPS4A TH HSPA4 MMP1 RPS19 TNFSF11 ABCC5 ATP8B2 GCLC PARP1 THBS1 ISG15 ZMYND10 CR1 PNLIPRP2 MGAT5 CYP27A1 COL11A1 EDAR CENPB GPD1 TP53 NRIP2 HTR1B SVIP FCN1 SOX13 SSTR5 GFUS UGT3A1 HLA-G PROC COMT FGF2 CCR3 ACY1 AZGP1 SUCLA2 IRF7 DKC1 RHOD MECOM USP18 BAK1 SERPINA3 XYLT1 IGF2 RSPO2 BMP10 HLA-DPA1 NTF3 FOXF1 KLF2 CDC50A SSTR4 FUT8 ABCB7 MSL2 TFB2M ITGBL1 IRF5 IFNGR2 SLC25A4 LCAT MAT2B TIMP3 PROCR GPR35 LBR CA2 LCOR BTNL2 ADAM28 PHKB MTOR NPPC KIR2DL2 SYP MMP25 MGAT3 SREBF1 IFNB1 EARS2 SLC22A1 AZIN1 VAMP1 SPINT2 IL23A HLA-DQB2 ANP32A PARN RAC1 XPO4 RARS2 SERPINB4 ATP10B CCL2 FMO3 F8 UGT1A1 SARDH MGP PDHA1 SLC23A2 ERCC2 IL10RA ACRBP ELOVL6 NBAS FASLG RUNX1 ALB HLA-DRB3 GAPDH MAP1LC3C SERPINA7 MIF PFKFB3 SP100 CEMIP2 OAS1 IL1R1 MR1 SIRT3 AHSG SPP1 FLT1 SERPINB3 GP2 SELE HSD11B1 FBLN2 IL1RAP EDNRB CD209 PCK1 NCR3 SFRP1 TERT APP CYP2A6 GSTO2 OPRK1 KCNN4 NPHP4 CX3CR1 DLL4 PTPN22 AKR1A1 YAP1 HMGB2 MUC16 CBFB IHH ATP8A2 CYP1A1 F9 SHQ1 GDF15 RPS6KA3 PHB1 PTPN6 WNT3A KIR2DS1 SERPINA1 CD226 RPL30 F7 OGDH TNC CSAD ADAM12 MOB1A LYVE1 ZSCAN5A GRN TGFBR1 LMAN1 PGD FCGR3A NFE2L2 RUNX3 GPRASP1 RBP4 DLST GATA4 ENOPH1 HLA-DQB1 IL4R SNAI1 CHAT RAD51B TCF19 CD5L NR1I3 BRCA2 ALAS2 GLRX5 ALMS1 WNT2B IL3 MMRN1 DNA2 LOXL1 RHD HK2 MFGE8 LRRC32 BLVRB CLDN14 MMEL1 IFNGR1 FAM81B KCNA5 MT2A SOCS3 AFM FOXM1 S100A12 IFT43 FCRL3 LAMP1 GNB3 APEX1 ADAM9 VPS11 SLC22A3 TTC7A PIAS3 KLRD1 COL6A1 TXN2 HTR2A PGR MIB1 BCR MEF2C CTSS TRPC6 HAVCR1 LIPK PTX3 GABRG2 SFRP4 RPS19BP1 AQP3 UROD CES1 GREM1 IL15 TNFRSF10A PDE4A GJB1 CLDN1 FABP4 ARAP1 PGM1 HSD11B2 CDK18 DNAH17 VIM GALNT9 DLD SULF2 SERPINE1 PRDM2 UGT1A7 ELMO1 MMP15 SOD2 NAGK NPY LTBR CMTM7 MRTFA NGF SMAD2 ADA UGT1A6 KIF11 APLN TMPO JAG1 STAP1 RPL38 PHGDH CDKN2B TOMM40 AP1S3 AICDA MAPK14 AIM2 GIP EPCAM KIR2DL1 DCN CX3CL1 C5 MGLL LARP6 ARL1 ATP9A DEFB1 TGFBR2 PRKCZ AKT2 FABP5 REG3A WNT1 HBG2 CTCF POLRMT SCARB2 ENPP2 HSPA6 CELSR3 AGR2 CTNND2 NPHP1 TERF2 MPL TM6SF2 MRC1 OTULIN HNRNPK NPPA LGALS3 ABCC4 SEMA3B SLC51B SOST DDX6 PRKCA MME ITPR3 ABCC6 TRAF3IP2 PAK2 LAIR1 F2R GAST HRAS NR1H3 CAV3 GPT INSR IRAK4 ACE NBPF9 LIPJ LEFTY2 KLHL12 TKT NOD2 DLK1 TRIM14 HLA-DRB4 NHLRC1 LITAF PRRX1 AMACR SPINK1 DDAH2 SALL4 NCF2 KLRK1 MUC2 RHCE SIRT1 MMP24 IL12B SP140 SLC2A4 IDO1 POLG FAM13A ELAVL1 CD58 SIAE TRIM25 ADRB3 WEE1 SOCS1 REG1A GRHL2 TRPV4 DNAI2 TBK1 KRT18 RPIA SKIL CXCR2 SMAD1 F2RL3 GHR MYO5B CCL7 F2RL2 TSPAN32 EZR ADAM17 GLS2 EIF3A LRP1 NUCB2 GDF11 MMP12 TNFSF15 SLC11A2 IL31 CBS PLA2G1B CELA1 INHBA SOD1 APOBEC3G CALB2 CCL5 BAGE H6PD MX1 EDN3 ACVR2B NLRC5 SLC51A CRH COIL PML MMP8 PLIN1 CTC1 PDCD1 CCND1 HLA-DOB CSF2 CPD NDRG1 CCR6 AGER B2M NT5C3A IL12RB2 CALM2 MGST1 EDN1 TNFRSF6B IL4 CGB5 LAP3 ALPP MBOAT7 PSMB9 MMP3 ATP13A1 CHGB HJV KLRC1 SEMA3C CCL25 NOX5 AMY2A KIR2DS5 DGCR8 DPP4 THRB RNF31 E2F1 LPAR5 CYP7A1 APOB IFNL4 ICOS FUCA1 LIPE PBX1 IRF1 ACACA MCM4 JAK2 GATA2 PSMB8 CCK GSTA1 BHMT ITGAV DDX5 TNFSF9 NR1I2 AOC3 RNASEH1 ITGA5 PLA2G2A IGFBP3 ACTA1 BNIP3 TLR3 MEN1 SURF1 SUN2 RHOA NISCH MLN KHDRBS3 AKAP12 CRP GPHRA CYB5B KCNJ5 TRIM33 STUB1 TAP2 UFM1 CTSG ERG GRB2 ID3 PRDX3 TLR2 C3 ORM2 YARS2 UBD CD40 PPARGC1B PRKACA SERPINA12 TRPV2 CXCL5 EPHX1 AGPAT2 ACOX2 PBX4 ATM FABP2 GALK1 BSG SERPINC1 MICB LGALS9 RAF1 B4GALT7 NFKB1 TREX1 CXADR UGT1A10 ANG DFFA RCC2 CSTA DHCR7 SPINK5 ASGR1 CD274 ABCB4 CGA SCTR FIP1L1 DBI FCGR2A KLK6 RASGRF2 AHNAK NR0B2 STXBP2 IL21R HSD17B1 ADH7 MAOA CXCL2 S1PR3 GLB1 ENPP1 RORC MAVS CUL7 VCAN CD36 NARS2 MARCO PNPLA5 TP63 DLAT CTLA4 CD9 FBXW7 ANGPTL4 CTNNB1 FMO5 AGTR1 PDHX PCLAF GPC3 GPX3 KIR2DS4 MUC3A SLC25A3 BMP7 RELB SLC7A7 ID2 TRAF6 NCAN DARS2 ALAD FMOD PRKN NR1D1 MAOB CD46 PDGFRL PMM2 GCNT3 NOS1 CCN1 BMP2 CRISP3 STAT5A IKZF3 SGK1 RBMY1E RPS27A TNFRSF1B ITGAL SLC28A2 GHRL ABL1 HLA-E S1PR2 SLC1A4 NBN PIK3R3 UTP15 CARS2 CCN3 CES2 GPBAR1 ANGPT1 APOH XRCC1 RBM39 LPIN1 NQO1 TIMMDC1 PNPLA3 ESRRG CPOX ITGB6 PRKCE AQP1 CTAG1B AXIN2 RAB5A YY1 EIF1 BCL2L1 VEGFA OSTM1 GBA1 ICOSLG CASP3 SSBP1 IGF1 THY1 CD24 HGFAC NOTCH3 RPS25 PCSK7 GSS CDKN2D NPTXR MTAP PTGIS RARG KIFC3 NINJ1 NDRG2 OPRM1 CDKN1B DKK1 GGTLC3 IBSP SLC2A1 A2M PLA2G6 EPO PPARD ADD3 ACHE ADH5 CDKN3 CACNA1C VCP CLDN7 MSLN ARIH1 CCR5 SRF NFKB2 JUN BCL2 ZNF267 TRPV1 WNT5A ACKR2 MMP14 MARS1 APOBEC3A PCOLCE CALCOCO2 ACTA2 MIP ATP6AP2 IFNA2 ATP8A1 FGA EZH2 NOX4 CD180 SLIT2 UAP1 ADM PTGS1 PROX1 WARS1 PROS1 LMNB1 TOP2A IL6 RNF7 TALDO1 EGR1 PDE5A INS ERBB2 BAX MARCKS ITGA8 RBMS3 GDF2 BCL3 PF4 TBX21 CCL21 APOA4 CSF1 KDM3A GCH1 SMTN TNFAIP3 GZMM SLC22A5 TPTE2 CHI3L1 HDAC1 HRH2 ALDH2 SMARCA2 VDR MYC TAF4B RASSF1 APOBEC3H PHF20 CXCR5 GCKR LIPA HSD17B13 DPYD VWCE TXN IL1RAPL2 TRIM63 NPR2 PRKCG CHD4 AIMP1 HNRNPUL1 DCP1A ACSF3 DDR2 RBMY1F EXOSC5 LTBP2 STAT4 IMMT EOGT FZD4 DRD2 TLR8 GHRH ETS1 CD1D LTB TMEM100 MLH1 STAT2 CD44 ACVRL1 IL7R RTN4 ROCK2 RBMY1D CCR9 TMC4 CTSD ACTRT3 DENND1B HERPUD2 FMNL2 TLN1 GPC1 CFHR1 CTSH PPP1R3C CH25H GPER1 SLC38A5 C1S HTR3A CYP2R1 CYP2E1 TIE1 RRM2B RTEL1 STX2 DGUOK STAT1 ALPI ZEB1 UBE2S RETN HEPH SELENOM ENG ACTB CAV1 LMBRD2 ITCH FOXO1 IL9 ANGPTL3 CENATAC NME1 TNFRSF17 CIITA GCG SOAT2 LAMB1 S100A8 UQCRH HNF1B PTCH1 SLC10A2 ADH1C BCL2L11 MECP2 PINX1 PEPD AIRE MASP1 MTTP ABCB11 TFAM IRF3 NR4A3 TANK COL6A2 CCNA2 UBE2Q1 FGF4 UCP2 TRB NRAS FGFR2 PDGFC NR5A2 CALCA RBMY1A1 ZPBP2 MARS2 MAFG TLR4 ADIPOQ ATP6V1C1 CCL8 MAT2A SRSF3 ODC1 CYP8B1 PPP1R14A SCD SLC6A4 CTF1 FAF2 PROM1 SMN1 SDC1 VSTM4 CNP NTN1 RPS27 CDKN2A TP73 H2AC18 EBI3 VSIR PTPRO EFCAB11 FARS2 IL20 CDH1 TAT GABRB3 HSPA5 MMP9 TRUB1 PDLIM3 KRAS TNFRSF8 CYP3A5 ZMPSTE24 FCRL6 HP P2RX4 CSK ZNF648 CASR PLCL2 CAPN2 AKR1D1 ADRB2 PRF1 PARS2 GSTM3 TNFSF13B PTPRA DNM2 SLC39A8 LTBP4 PRSS1 SEC23B MT-ATP6 INHBB INSL6 ATP11C LOC102724197 H2AX DCLK1 SERPINI1 DDR1 COMMD1 F5 HOXC6 TULP1 NLRP6 RGN IGFBP7 SPSB2 ABCC2 KL IGF2R S100A9 EPOR TAOK1 CYP4F2 MET PTMA FOXO3 ENDOG IL23R PHKA2 NOTCH1 PPP2R2A GLT8D2 CCL4 SPTBN1 CD79A CXCL6 PITRM1 BIRC3 PRDM1 MUC6 RGS4 UBE3A KRT74 TEX48 CARD10 SCART1 PAH SULT1A1 SELL SMAD4 CYCS NAB1 CNDP1 IL12A NOTCH2 EEF1A1 STK32B FAH AP1B1 CALR IGF2BP1 SCNN1A CCNB1 TTF2 MERTK JKAMP OXA1L IFNL1 IFNL3 CSE1L PGPEP1 RUNX2 DHX38 LPCAT3 CFL1 WIPF2 PON1 TNFRSF1A VASH1 FABP12 IL2 HRH3 BLVRA CYP17A1 PDHB FGG IL18 GJA1 PYY MGME1 CEP57 KIR2DL3 RB1 GNMT VIP CCR7 CAV2 DOK1 CD8A HMGCR ADGRE2 AVPR1B SLC22A4 WDR43 MAPK8 TIMP2 MAT1A GRK2 VCAM1 MPP1 MYOCD HMBS TMPRSS6 NEIL2 IL17C MCL1 NCAPD2 SMO SLCO1A2 DNAJC21 NUBP1 FBLN5 MICA ITGB8 RBFOX1 SPATA31A3 ENHO PTPN13 SLC30A10 RDX BMI1 BDH2 LTBP3 GOT1 APOC3 COL14A1 CNR1 APOM SELENOP CRIPTO ATPAF1 GINS1 PIK3R1 VEGFD CSF3 CD177 FUBP1 AQP4 ZBTB12 FOXP1 NOS3 CCL3 GLI2 NFATC1 ALDH3A1 CD69 HPD MCRS1 NPC1L1 LIPM TRIB3 SLC9A5 CXCR6 DUSP26 S100A6 XDH HNF1A TIMP4 GATAD2A NCOA3 PPP2CA SMPD1 SHBG FGF1 DRD4 ATG5 POMGNT2 KRT20 REPIN1 GUSB TNPO3 CXCR4 SLC27A5 FZD1 BIRC2 AMBP SLC9B1 NUP62 CLEC16A SFTPC FAP PPARA CABIN1 ZFP36L1 UBE2B MAP1LC3B SNCA AGL G6PC1 KLF4 LMNB2 VKORC1 ANAPC1 LBP CYP2D6 REN FNDC5 EFS ELK3 GSPT2 GMIP BMPR1A SAA1 IL13RA2 AKR1C1 PDF LAMA1 NRP1 BMP6 ABCC1 RARB STMN2 PRL HSPD1 CXCR1 STMN1 CCR1 SNTB2 PEX1 APOA1 WT1 HIPK2 SOX1 ATP8B1 TET2 IL5 UTS2B IL17RA TREH GALT GGPS1 PDGFRA IDE CYGB GRIN2A OFD1 ATAD2 SERAC1 NAMPT ZWINT DUOX2 FOXC2 ROCK1 IL1RN IPCEF1 POSTN STAU1 CEACAM3 MSTN BGN EPHA7 PHKG2 CCDC88A ACP3 PUS1 GBE1 FANCI ST6GAL1 HLA-DQA2 HMOX2 HIBCH TYK2 ITGAM PNPLA2 CLU P2RX2 SETD3 SUFU REL PIGA CYP19A1 NHERF1 OTC KLK3 ABO MKI67 NOX1 AGT CDH13 CA1 INPP5E STS DMBT1 PIN1 ITGB1 WARS2 IFNA1 DBT STAT3 CISD2 ABCA1 STK11 FGF21 CHGA VTI1B DGAT1 DOCK8 ASGR2 CXCL11 TNFRSF13C PGF TGFBI CD248 PLAT CACNB2 CYP2C19 RPL5 EXOC3L4 NAT2 CHIT1 FADS1 RRAS COL3A1 IL19 DNAH8 CCL26 COL1A2 PLIN2 CDK1 SUCNR1 MAP3K5 MSH6 CBX5 CBLL1 APEH DKK3 FGL2 GSTM1 APOE AP1S1 EMG1 SEMA7A USB1 SLC23A1 DUOX1 NOP10 CD86 ITGA6 EPM2A IL32 KIR3DL2 IL2RA CRISPLD2 FBXL20 ELANE PDP1 CAPSL TGFBR3 ESR2 PTHLH MMP13 MAP1LC3A PRKCD HPSE CISH CDH2 RARRES2 FER UGT1A4 ARRB1 CD68 PDE4B S100B TGFB1 NANOG ITGA11 POU2AF1 HNRNPD DPYS TJP2 ITLN1 ARG1 IKBKG COG4 GOLGB1 PAK1 MAGEA1 ITGA2 FASN MPV17 PDE7B BRCA1 KRT19 FLT3 MPI SPARC POPDC2 ARSA HMGB1 PLCG1 RSPO3 HTR2B DEFA1 NID1 F11 IL1A KRT23 DNMT1 IL12RB1 SELP ATF3 TIGIT TFF2 EIF4E MMP7 BCHE BDKRB2 AVPR2 ATP8B3 RUFY2 PTGS2 SLC12A6 FABP1 CFH RBCK1 FLG2 NFATC3 STXBP5L IL1B GRIN2B DNASE2B SERBP1 HCLS1 SLPI LIPF NUP210 PDCD4 TMBIM6 VSIG4 IFNAR1 PLIN3 CTSB HDAC9 RPS6KA4 NAGS GSK3B RBMY1B CCR2 AOC1 MMP10 ATG7 RAD23B CXCL13 STING1 UBTF ASL UMOD ADPRH TFPI GLO1 NPC1 TNFSF12 SLC1A1 CDH11 ADH1B GRIN1 SERPINF1 LACTB NGFR LPAR2 FBN1 TPH2 ESM1 IL13 NKX2-1 TPX2 EIF2AK2 ANKLE1 HNRNPH1 EP300 PPIG AEBP1 YWHAZ CD19 DHCR24 BAMBI LRBA SMOC2 KDR CCDC196 SDHB CRABP1 USP53 DAPK1 POU5F1 CSRP2 CILP2 ATP6AP1 ZNF384 ELAPOR2 DDOST ENTPD1 SLC1A5 ITGA4 VTN IL25 NAGLU BIRC5 TNFRSF10B GH1 ID1 SPATS2L IGFBP1 AXL RBMY1J NDUFA13 BCL6B TNNI3 CXCL12 NUF2 PRKD3 CC2D2A PMS1 NHP2 NCR1 CUL3 DOCK6 ROBO1 G6PD HGD COL5A1 CXCL10 TNFRSF12A HNRNPA2B1 FZD5 RSPO1 DHDH RMI2 NPHP3 RELA GPI SULT2A1 NFIC PIM2 GFAP APOBEC3B WWTR1 ANXA4 EGF IFNG NR3C2 MT-CO3 POMC CHUK MSBP1 CPT1A LENG1 SEPSECS CELF1 MMP17 IL33 PTK2 TNFSF13 HSD3B7 HMOX1 PPAT HSF1 PRM3 SMAD3 HM13 CFB FOS PHPT1 CPEB4 CXCL8 KEAP1 ADAMTSL1 C1QTNF3 CEL ANXA2 FGFR1 ARL14 ADRA2A SNCG ABITRAM CCAR2 PRODH LOXL2 ADORA2A NPPB CDK6 S100A4 KTN1 RARA CAT ACP6 APOC2 ILK IRS1 ZSCAN5B SLC11A1 NTRK1 FCAR FGF7 EDNRA CCL28 CKS1B HRH1 HLA-C KIF1B CAVIN1 SCG5 MAN2A1 TTR POC1B GNLY MADCAM1 SGCB HK1 LCN1 HIF1AN PPP1R12A GSDMB SLC4A1 AQP7 ESR1 IGSF11 CNR2 SYVN1 SMARCA4 CSN1S1 HOXA10 SLC17A5 PIK3CA AGRN CDH3 CDK4 TCOF1 MAGEA4 CYP1A2 CFD PARP14 THBD PKD1 C3orf80 SST TM4SF5 EXOSC2 CEACAM5 STEAP3 MAGEA3 CCR10 TRPM5 UTS2R IGF2BP3 WLS PLA2G5 CD59 NF1 ALOX5 FSCN1 GZMA ASPM CCR4 PTAFR IFI27 FBLN1 CD163 NR1H4 SGIP1 HES1 SIGLEC1 PDGFA MMP2 TAPBPL IGF2BP2 CD63 MCM2 DCP2 RARRES1 CXCL1 CCL27 CYP1B1 ICAM1 FIBP RAP1A NCAM1 TNFSF4 PI3 CASC3 RPGRIP1L LPA IL10 TAP1 HBB COX5A PAX5 DPP9 BTD GSDMA KIF3B TFR2 HABP2 IRF8 YBX1 ZEB2 ENO1 ABCC3 TLR9 GPX1 GAA AKT1 TSPAN8 NLRP3 INPPL1 RBPJ NT5E KRT7 AQP2 NPM1 EIF2A PMP22 MTHFR CGB3 TWIST1 USF1 SHH NR1H2 DDB1 EPHX2 TMEM67 CD276 FHIT CLPP CREB3 THPO PLA2G12B ATP5MG ANXA1 NOP2 PYGL MUC5B FUT2 NGLY1 IGFBP2 FST CTSZ ZNF787 ZHX2 BECN1 DVL1 RNF111 HAL ACTC1 ACKR1 COL18A1 CASP8 IFNAR2 IREB2 GOLM1 FAT1 FGF19 ATP10D CCL24 TAF1 POLG2 ADAMTS13 HLA-DOA LPL TMEM88 SCT GOLIM4 ATF5 ANPEP PI4KA KLRG1 EGFL7 TF RIPK1 CASP9 PLK1 HIF1A DNMT3A IL6ST CD38 ALDOB SLCO1B1 IL27 TFRC PIAS1 LECT2 GLS CD22 RIPK3 ENPP3 TAGLN COG6 OLR1 CSF1R SLC10A1 GMNN AFP AVPR1A DES ARHGAP4 HLA-DMA EGLN2 KLF6 ATP11A EPHB2 TRAF1 AMPD3 GAL3ST1 CBL WNT2 F2 SNAP23 ALDH9A1 MUC4 ONECUT1 SERPINB2 TJP1 SHARPIN FGF23 UPK2 STAT6 GCK DYNC1LI2 JAK1 WNT10A ITGB3 GFER PLEKHG6 LRG1 MPO HTRA2 CCN2 LGALS3BP PLCG2 TNFRSF25 LDLR IQCB1 SCARA5 HSPA1A NIP7 C5AR1 ARHGEF10L CIAPIN1 ADCYAP1 EDN2 TFF3 CCDC86 CREB1 THBS2 IFNLR1 XRCC5 APOL1 SSTR3 FOXA2 RPS6KA1 COMP ZC3HAV1 CDO1 SUCLG1 C4BPB M6PR MUC5AC TWNK VHL PTEN ADIPOR1 PKHD1 SFRP5 AGAP2 ACE2 SLC5A1 IL7 HK3 RXRA HLA-A CARD9 SSTR2 IRAK1 CDC50B SERPINA6 FADD BMPR2 FN1 AGK FECH SCG2 ATP11B CCND2 GGT1 ARHGAP31 OGG1 CS TGFA MTO1 TIMP1 TRMU F3 ASS1 KMT2A CCL15 MYH11 CCL20 IL1R2 ECE1 CD14 SKIC3 HLA-B SPINT1 TLR7 IL17D ASXL1 NOL11 HSPB1 HGF UNC13D TMSB4X BRD2 IL2RB PRKAA1 TGFB3 USF2 SPHK1 FBRS CAPN9 ARG2 FUNDC1 PLAUR TSBP1 HLA-DPB1 MBL2 ABHD5 SEMA6D LMNA IL17A MAGI1 XIAP FARSB KRT8 HNF4A SRSF2 TMEM176A WHRN SFTPA2 HLA-DRB1 UCKL1 LAMP2 CREBBP COPS5 CETP TSPO NPRL2 WRAP53 ANGPTL8 DCDC2 HLF SLC25A5 CD27 GAS6 CYBB PHB2 GP9 TUBE1 TET3 DICER1 DBN1 COL4A1 MYB RBP1 PRLR MFN2 GZMB GABRA5 SPRY2 TEK GPHRB

Column: Table5.XLSX-Table_S5-Unnamed_1
Caption: Click here for additional data file
Genes (1066): SPRY2 XPO4 EDN1 NOS1 SMARCA1 FGF19 FOXO3 COL18A1 CPE MAS1 HLA-DRB3 LAG3 PRLR FARSB MMP7 STMN1 RAPGEF5 LUM SLC6A3 PIK3CD PNO1 CYP1A1 SOD1 MAT2A HGF IL22 GSPT2 MDM2 CCN3 SULF1 PINX1 SPP1 SERPINB3 HGFAC NR4A3 MLXIP DENND2D CLU JCHAIN GPC3 MMP3 ABCB1 GLS TYR CRIPTO3 BDNF TPO CD34 FDFT1 TAT CRIPTO YAP1 STAT3 SOCS3 JAK2 KLHL1 GCDH ACYP2 KEAP1 WDR35 ABCB5 VPS51 SPARC CD69 CASP3 TGFBR1 IFI27 SOX9 ANXA5 GABPA IFITM3 PTGS2 SUB1 TGFBI KIR2DS4 CFHR1 MET IGF2R LIG4 AADAC MMP9 SIRT2 RBP4 ST6GAL1 SMN1 CCNA1 DPP4 SETD1B CLTC FAP PPP1R13L MGMT PCNA BAMBI ALDOB TIPE2 PDGFD NAGLU GNRH1 TNFRSF1A HSPA8 MCF2L2 MST1 CBLL2 TRPV2 ALPI COL1A1 TNFRSF6B ASRGL1 LAIR1 HSF4 NANS DCTN4 CYGB CCR5 NOX4 IGF2 ACE CCR2 CAVIN3 TNFAIP3 AKAP12 NOTCH3 XRCC1 CYP4A11 COL1A2 WWTR1 SCAF1 CDKN1A SERPING1 HSD11B2 ADIPOR2 INSRR ENG CTAG1A GNMT PIGR AIM2 GSK3B CCL27 AZGP1 EIF1 IGFBP2 EHBP1L1 SFRP5 TEK TSPAN31 PYCARD PIK3CA CYP3A7 EDNRA SAA1 NR5A2 ATRNL1 GNE MLN PRKAA2 INS MMP14 MYDGF GIP HTR7 C1QB AZIN1 TM6SF2 KCNJ5 SMAD4 MATN2 LOX MICA ACVRL1 APRT RNH1 BCL3 USF2 CYP27A1 ARTN ACTB PC ARHGEF1 IL2 RNF187 MFAP1 MARCHF6 BCL6B F2R CD68 ADAR KLRC4-KLRK1 NRP1 WNT10A SOD2 MCC EVL CYP27B1 CCL4 SYK CYP3A4 CNR1 FOXP1 PTBP1 TIMP3 GLI2 ARHGAP24 TRAF6 GRIN2B KLF2 DGKB PIK3CB SLC12A9 SLC2A4 PSMD10 OSM HYCC1 AQP2 ATP8B1 IL27 HPX MFGE8 DDX60L CRH DNMT3B KRT8 HTR2A YWHAZ SELENOP HES6 GPAA1 NFKBIA TFR2 SLC40A1 ASPM EIF2S2 GP6 TSC1 SIGLEC1 ADH1C NOX1 THBD CCL4L1 MMP1 FST GRIN2A KRT18 PLG CYTH2 CD244 CXCL9 UGT1A7 MACC1 ZNF410 TNFRSF8 NLRP3 GLP1R NUP210 FGF2 HSD17B13 CNR2 SERPINH1 ERBB2 ANGPTL2 DDAH1 PRMT1 GAST TAP2 CEBPA NOD2 GSTM1 SDC1 IL17A IL17D HNF1A BIRC5 RARRES2 MMP13 IGFBP3 CKS2 MTHFR ADGRF1 HSPB3 TMED7 CYP2C19 MAK16 ICAM1 DBP DNASE1 NBAS CIB1 VCAM1 CDH11 UTS2 GOLM1 SLC17A2 LALBA VEGFA SMARCA5 IL10 EP300 IRF5 CISH SLC27A5 CXCL12 SRC LAMC2 NOS3 KNG1 ZKSCAN1 TIMP2 LGALS3 EGF GPNMB RRM2 ADAM12 ALB FUT1 SERPINE1 GGTLC3 CEACAM3 AKR1B10 TGM2 BECN1 MAPK8 STEAP3 TGFA TTR TRH PGF IL1R1 NPC1 IL4 ZNF699 NR1D2 SF3B6 CYP19A1 CCL5 CXCL8 DDR1 KIR3DL1 GC PECAM1 UTS2R GLB1 PPP2CA HSP90B1 SELP TLR9 ALAD LAMTOR2 MSMP FHL2 FGF21 SNCG AKAP13 RBMS3 TICAM2 CLDN3 LMLN LMNB1 KLF10 AZU1 NPC2 XRCC5 IAPP VEGFC THBS1 TYMP HMGB3 AKT1 TRPM7 CD1D CIRSR PDGFB CTSL UMOD CKS1B DENND4A EIF2S3 PSMD9 AGTR1 TLR2 FABP4 DKK1 REN BCHE BSG CXCR1 VWF IGFBP1 MTOR RGN SOST CPEB4 AGA VDR SFXN1 ADARB1 GHRL CR1 PPIG PDE5A APEX1 SPINT1 CFB LIPA SPPL3 IFNL3 NPPA IMMP2L KLKB1 FN1 MCAM SAA2 CHI3L1 MUC2 KLK10 SLC30A10 CYP17A1 WNT2 SMN2 CRACR2A DECR1 CXCL1 ADAMTS13 CXCR4 MSTN NCOA6 CDKN3 WIF1 NANOS1 ENHO GSTM2 AGT HIC1 PIAS3 SLC11A2 OTC CTNNB1 PROX1 DDI2 AXIN1 MBL2 LOC102724197 ACHE MTAP GEM TNFSF13B ELN GLUL EXTL3 CYBA NGF RARB ARRB1 CNTNAP2 PEMT DCLK1 CP RMC1 CSN3 ARRB2 HLA-DRB1 CXCL5 GNB3 GADL1 CRP OAS1 PDIA3 COL3A1 CALCOCO2 ALOX5 CAV1 DHCR7 BCL2 THPO PDSS2 IL1A HEXB NME1 GPX1 CD47 HHIP PLOD2 ENPP2 SNCA IRF1 PROC SLCO6A1 AICDA AVPR2 MAPK1 FCGR3B GGTLC1 EIF2S1 MARCHF8 XPR1 NQO1 KLF9 TSC2 LOXL1 TLR3 AHR SLC10A1 MINDY4 HGS LDLR RASGRF2 E2F1 ST14 ITK IL1B NPPB HIF1A NR3C2 HERPUD1 MACROH2A1 PRKAB1 HLA-DQA1 SLC13A4 IGF1R GORASP1 PLA2G6 PRDM1 PAXIP1 LGALS3BP HLA-DPB1 GHR ZWINT ZGLP1 AQP1 ARCN1 SYNM CALR COPS5 CSF1 NGFR ZNF267 HSPA9 NRP2 THEM6 BCL2L12 PNPLA3 GOLPH3 DEPDC5 PSMC5 SLIT2 PDK1 IQGAP1 HDAC2 PLXNA2 ANKS6 MTTP UBE2K THY1 SLC11A1 OR2AG1 RAC1 CST3 SLC4A1 S100A9 APOA1 DLAT DKK3 SFTPA1 CHMP2B SARNP HK3 NOSTRIN GLT8D2 GLO1 KLRK1 IFNG SERPINA1 NR1I2 GSTA1 ANGPT2 SERPINF1 NFATC1 RUNX3 ARNT ADH1B SHARPIN HAVCR2 DGKE GATM CDKN1B SQSTM1 IDO1 MANF RBP1 HDLBP FDX1 DHDDS GPT2 TEP1 PIWIL2 CASR HMGCS2 CYBB MARCHF2 OSCP1 SH2B1 HAMP F5 CYP2E1 TENM3 STAT4 IFNA2 DNMT3A RB1 IL18 TNC UQCRFS1 GGT1 OPRD1 PLA2G4A TLR7 FBN2 HABP2 SRRM2 FAM13A CCL28 CAVIN1 MCM2 GAPDH AVP KHDRBS1 BMPER PHKG2 NAAA AURKB IFNA13 KLK4 RAD50 AR VAT1 HSPA12A SRY IFNAR1 MUC16 TFAM TNFSF10 ALDH2 IL2RA PDE1B ADRM1 COL5A2 ALPP MT-CO2 NT5C2 LBP TRPM5 GGPS1 IL21 DDX5 DMBT1 MYC CDK2AP2 ENTPD1 GRB2 CYBRD1 PLA1A CABIN1 PLA2G2A CYP2D6 MUL1 RALBP1 NDST1 F3 RASSF1 FIBP BMP1 HLA-C RIPK1 JUND HSPA4 NT5E USP21 ZNRD2 ESM1 GLI1 HARS1 GFER MMP2 HNF4A CYP2A6 PRKAA1 PON1 TLR5 NUP62 LYVE1 CCL2 CCL4L2 GSTK1 EPHB2 VIM GCA GMNN AGRP PDCD1LG2 PTPN22 KIF1B DCC JPT1 GDF2 IRF3 F8 PSG2 SLC26A3 CD9 ADH5 HLA-DQB1 SCN7A MBOAT7 SMIM1 FOXP3 RGS2 APOE NAMPT CDK5 DERL2 ALLC SHBG OGA ZNF148 PHEX CSF3 DNAJB11 CXCR6 VSIR EPCAM NAT10 ST8SIA4 FAH PPARG PRRX1 TRIM63 HSPA5 ADAM17 ENO1 PTGDS PAEP TAP1 WNK1 CA9 MPO GH1 CXCL16 NANOS3 IL1RN CDH13 RAB27A CIP2A SKIC3 CXCL10 ABCB11 AFM CDH1 IL6 UBE2Q1 PPP1R12C CTLA4 SPHK1 CXCL11 SMUG1 VIPR1 MAVS CD274 CAVIN2 CDK1 CD14 KDR RBM45 HPD COX8A TM7SF2 KLF6 HP NR1H4 NOS2 SPRY1 HLA-A PCOLCE NPY TNFRSF9 APC VTN IRS1 IFNA1 AKR1A1 SYT1 ABCD1 PTEN AFP TRIO SFRP2 BIRC3 GPT TALDO1 RXFP2 EDNRB CYP2B6 HTRA2 TF CYP2R1 SYVN1 CXCL2 SRSF3 SMAD1 CEACAM5 SOCS7 ELAVL2 ATG16L1 SRSF5 EGR1 ISG20 BPI SPINK1 ADRA1A SIRT1 NFE2 DCTN6 MSMB SLPI FMOD APOB FCN1 PRKN POMC SLC17A5 CTHRC1 LEP MMP8 FCN2 TMC4 PROM1 STS KRT19 BLVRA IFNAR2 SMARCA4 ADIPOR1 ARID4B ITGA2B SMURF2 PDCD1 MSX2 BTBD8 CD44 ANXA2 HOXA10 SLC25A1 RPS27A AOC3 FCGR3A RETN HDAC1 PLA2G1B BIRC7 TNFRSF11B DMRT1 HLA-DMA FLVCR2 NUP98 NR0B2 DCD CD163 SPTBN1 CEACAM7 TMEM67 TNFRSF1B FSD1 ABCB6 MARCKS COMP SMARCA2 BMP7 FOLH1 SIRT3 AXIN2 CYP4F3 NFE2L2 TRMU GTF2H1 MPV17 FBN1 TFPI SERPINA6 GSN UNC93B1 MMRN1 TMED7-TICAM2 A2M CPT1A HFE APLN LGALS1 HMBS HPGDS BCR ABCB4 PLAU MEF2A ESR1 ANGPTL4 CPB1 CHPT1 POTEF SSTR2 PTH EHMT1 TP73 DCN ITGB1 CYP1A2 CDO1 AOX1 EPAS1 CCL14 PRL MTFMT BAGE PDLIM3 GSTO1 TFRC SEMA6A EGFR ADRB3 NCAM1 ICOS MSH2 IGF2BP2 CHRM3 IFNL4 CCN2 CD5L PIN1 IL9 IL10RA SKP2 PHB1 FSD1L MYLIP UCP2 TIMP1 LCN2 CASP1 ADRB2 NUMB PTN FBL VIP ABCC2 RNF7 JAG1 PAG1 CEACAM8 TPMT CDKN2A LIF GDF15 FOXC2 GCK CTAG1B AZIN2 SYCE1L IL17F RPP14 ETV3 NPM1 ACTA2 SERPINC1 ITPA FHIT ATXN3 TWSG1 LHX2 NUF2 ISYNA1 CDKN2B IGF1 PCSK7 RELA PROS1 MTR SOX1 TMPRSS13 ANGPT1 CSTB TLR4 DGUOK IRF7 COL13A1 ENAM TNF UNC5A CAT TERT MAT1A CLNK NOTCH4 TGFB1 HEPH CD63 ATP7B P4HA2 SOCS1 PPIP5K1 VASH1 KIF11 SFRP1 OPN1SW SMAD3 APOH SLC22A8 QSOX1 TANK DNMT1 STAT1 MIF RTN4 SST ATIC GCG PIK3CG ATN1 CD36 ITGAM MFN2 GSTP1 FGFR4 PLB1 KL TAGLN2 VPS37A ADIPOQ FGFR2 CX3CR1 PDE4A TRPV1 ARSH GALT BOC PTX3 LTA FAS F2 MMEL1 HSPG2 NENF HMOX1 NUDT15 PDGFRA SH2D4A NELL1 TP53 DDX53 MAGT1 ABO THBS4 GSTT1 GCLC FLT1 TBC1D9 FGF7 MERTK COMMD1
